Paper: PMC12918866
Source: Rummagene, which extracts columns of genes from supplementary tables. Genes are given as human symbols even where the study used another organism, and not in the table's order.

Column: media-1.xlsx-Table_S5-Unnamed_1
Genes (658): ABCA1, ABR, ACP5, ACRBP, ACSL1, ACSM5, ADA2, ADAM28, ADAMDEC1, ADAP1, ADAP2, ADGRE1, ADGRE2, ADORA2B, ADORA3, ADPRH, ADTRP, AIF1, ALDH3B1, ALK, ALOX15B, ALOX5, ALOX5AP, AMPD3, AMZ1, ANKRD22, ANPEP, AP1B1, AP1S2, APBB1IP, APOBEC3A, APOBR, APOC1, APOC2, APOE, AQP9, ARHGAP18, ARHGAP22, ARHGAP30, ARHGAP4, ARHGAP45, ARL11, ARRB1, ARRB2, ARRDC5, ASAH1, ASGR1, ASGR2, ASTL, ATP6V0D2, ATP6V1B2, ATP8B4, AXDND1, B3GNT8, BCL2A1, BLNK, BLVRB, BMP2K, BTK, C19orf38, C1QA, C1QB, C1QC, C1orf162, C2, C3AR1, C5AR1, C5AR2, C9, CACNA2D4, CALHM6, CASP1, CASS4, CATSPER1, CCDC200, CCDC88A, CCL13, CCL18, CCL20, CCL23, CCL3, CCL3L3, CCL4, CCL4L2, CCR1, CCR2, CCR5, CCRL2, CD14, CD163, CD163L1, CD180, CD1C, CD1D, CD200R1, CD209, CD300A, CD300C, CD300E, CD300LB, CD300LF, CD33, CD36, CD37, CD4, CD53, CD68, CD72, CD74, CD80, CD83, CD84, CD86, CD93, CEACAM4, CEBPA, CELF6, CFAP161, CFP, CH25H, CHIT1, CHN2, CHST13, CHST15, CIITA, CLEC10A, CLEC12A, CLEC4A, CLEC4D, CLEC4E, CLEC5A, CLEC7A, CLECL1, CMKLR1, CMPK2, COLEC12, COXFA4L3, CPM, CPVL, CR1, CREG1, CRHBP, CRYBB1, CSF1R, CSF2RA, CSF2RB, CSF3R, CST3, CSTA, CTSB, CTSC, CTSD, CTSL, CTSS, CTSZ, CX3CR1, CXCL16, CXCL2, CXCL3, CXCL5, CXCL8, CYB5R4, CYBA, CYBB, CYP27A1, CYP2S1, CYRIA, CYRIB, CYSLTR1, CYSLTR2, CYTH4, DAB2, DAPK1, DAPP1, DHDH, DHRS9, DISP1, DLEU7, DLGAP3, DMXL2, DNAH17, DNAJC5B, DOCK2, DOCK4, DOK2, DOK3, DPEP2, DSC2, DSE, EAF2, EBI3, ELMO1, EPB41L3, EREG, EVI2A, EVI2B, F13A1, FABP3, FAM151B, FAM177B, FAM78A, FBP1, FCAR, FCER1A, FCER1G, FCER2, FCGBP, FCGR1A, FCGR2A, FCGR2B, FCGR3A, FCGRT, FCN1, FERMT3, FES, FFAR4, FGD2, FGD4, FGL2, FGR, FLT3, FLVCR2, FMN1, FMNL2, FNIP2, FOLR2, FOLR3, FPR1, FPR2, FPR3, FTL, FUCA1, FUOM, FYB1, G0S2, GAB2, GAB3, GAL3ST4, GAPT, GAS2L3, GATM, GBGT1, GIMAP8, GK, GLUL, GM2A, GMFG, GNA15, GPAT3, GPNMB, GPR132, GPR137B, GPR141, GPR155, GPR183, GPR34, GPR84, GPSM3, GRK3, GRN, GSAP, GSDMA, HAMP, HAVCR1, HAVCR2, HBEGF, HCAR2, HCAR3, HCK, HCLS1, HFE, HHEX, HK3, HLA-DMA, HLA-DMB, HLA-DOA, HLA-DPA1, HLA-DPB1, HLA-DQA1, HLA-DQA2, HLA-DQB1, HLA-DRA, HLA-DRB1, HLA-DRB5, HMOX1, HPGDS, HPSE, HRH2, HS3ST2, HTR7, HTRA4, ICAM5, IFI30, IFITM10, IGF2BP3, IGFLR1, IGSF21, IGSF6, IL10, IL10RA, IL18, IL18BP, IL1A, IL1B, IL1R2, IL1RN, IL2RA, IL4I1, IL6R, INAFM2, INSIG1, IQGAP2, IRAG2, IRAK2, IRAK3, IRF5, IRF8, ITGAM, ITGAX, ITGB2, JAML, KBTBD8, KCNAB2, KCNE1, KCNE3, KCNJ5, KCNK13, KCNMA1, KCNN4, KCNQ1, KCTD12, KIAA0930, KLHL6, KMO, KYNU, LACC1, LACTB, LAIR1, LAPTM5, LAT2, LCP2, LGALS2, LGALS9, LGMN, LILRA1, LILRA2, LILRA5, LILRA6, LILRB1, LILRB2, LILRB3, LILRB4, LILRB5, LINC02798, LIPA, LIPN, LMTK1, LONRF3, LOXL3, LPAR5, LPXN, LRMDA, LRRC25, LRRC39, LRRK2, LST1, LTC4S, LY86, LY96, LYL1, LYN, LYVE1, LYZ, MAFB, MAN2B1, MANBA, MARCO, MB21D2, MCEMP1, MCOLN1, MCTP1, ME1, MEFV, MEIKIN, MERTK, MFSD1, MGAM, MGAT1, MILR1, MLXIPL, MMP9, MNDA, MPEG1, MPP1, MRC1, MRO, MS4A14, MS4A4A, MS4A4E, MS4A6A, MS4A7, MSR1, MTSS1, MYO1F, MYO5A, MYO7A, MYO9B, NAGA, NAIP, NCF1, NCF2, NCF4, NCKAP1L, NEU4, NFAM1, NHSL1, NINJ1, NLRC4, NLRP12, NLRP3, NOD2, NPC2, NPHS1, NPL, NRIP3, NRROS, OAS1, OGFRL1, OLR1, OPRL1, OSCAR, OSGIN1, OSM, OTOA, OTUD1, OTULINL, P2RX1, P2RX7, P2RY12, P2RY13, P2RY6, PADI2, PAPSS2, PARVG, PCDH12, PDCD1LG2, PDE4DIP, PDE6G, PDGFB, PEAK3, PHACTR1, PIK3AP1, PIK3R5, PIK3R6, PILRA, PKD2L1, PLA2G15, PLA2G7, PLAUR, PLB1, PLBD1, PLCB2, PLD3, PLD4, PLEK, PLEKHO2, PLXDC2, PLXNC1, PMFBP1, POU2F2, PRAM1, PRSS36, PSAP, PSTPIP2, PTAFR, PTCRA, PTGS2, PTPN6, PTPRE, PTPRJ, PTPRO, PYCARD, RAB20, RAB31, RAB39A, RAB42, RAPGEF1, RASGEF1B, RASGRP3, RASGRP4, RASL10A, RASSF4, RBM47, RCSD1, RENBP, RETN, RGS1, RGS18, RHBDF2, RIN3, RNASE1, RNASE2, RNASE6, RNF130, RNF144B, RNF175, RRAGD, RTN1, RUBCNL, RUMY1, RYR1, S100A12, S100A8, S100A9, S100B, S100Z, SAMHD1, SAMSN1, SAXO1, SCIMP, SCN1B, SDS, SECTM1, SEMA6B, SERPINA1, SERPINB2, SERPINB8, SH2B3, SH3TC1, SIGLEC1, SIGLEC10, SIGLEC12, SIGLEC14, SIGLEC5, SIGLEC7, SIGLEC9, SIPA1L1, SIRPA, SIRPB1, SIRPB2, SKAP2, SLA, SLAMF8, SLC11A1, SLC12A5, SLC15A3, SLC16A10, SLC18B1, SLC1A3, SLC22A14, SLC22A15, SLC22A16, SLC24A4, SLC2A5, SLC2A9, SLC31A2, SLC36A1, SLC37A2, SLC38A6, SLC39A12, SLC43A2, SLC46A1, SLC46A3, SLC4A8, SLC7A7, SLC8A1, SLC9A9, SLCO2B1, SMPDL3A, SNN, SNTB1, SNX10, SNX8, SOWAHD, SPATC1, SPI1, SPMIP2, SPP1, SRGAP2, SRGN, ST18, ST8SIA4, STAB1, STAC3, STARD8, STK10, STX11, SUCNR1, SUSD1, SYK, SYT16, TASL, TBC1D14, TBC1D2, TBXAS1, TCHH, TFEC, TGFA, TGFBI, THBD, THEMIS2, TIPE2, TLR1, TLR2, TLR4, TLR5, TLR6, TLR7, TLR8, TM4SF19, TM6SF1, TMEM106A, TMEM150B, TMEM163, TMEM170B, TMEM176B, TMEM236, TMEM51, TMEM52B, TMEM86A, TMIGD3, TMT1B, TNF, TNFAIP8, TNFRSF11A, TNFRSF1B, TNFSF13, TNFSF13B, TNFSF15, TNNI2, TOMM40L, TPP1, TREM1, TREM2, TRPM2, TSPAN33, TTYH2, TTYH3, TYMP, TYROBP, UCP2, UNC93B1, VAMP8, VAV1, VDR, VENTX, VMO1, VNN2, VSIG4, WAS, WDFY4, ZEB2, ZGLP1, ZMYND15, ZNF267, ZNF385A, ZNF710, ZNF804A
